Paper: PMC9732318
Gene lists read by software from the paper's tables and supplementary files (Rummagene). Names were converted to human gene symbols, whatever the organism studied; row order is not kept.

Column: mmc2.docx-0-Gene_name
Caption: Table S2
Genes (40): ARLN, ATP7A, BDP1, BGN, BMS1, COL11A1, COL12A1, DNAH17, DNAJC17, DNPH1, ERMP1, FBLN2, FN1, GPATCH2, H1-3, H1-4, H3-3A, HSPG2, IER3IP1, IFIT5, ITGA2, ITGBL1, KRT1, MEN1, MT-ATP6, MX1, NLRC4, OAS3, ORMDL3, PHF23, SELENOS, SLCO2A1, STEAP4, SUMO1, THY1, UBE2E1, WDFY3, WFS1, ZFPL1, ZFYVE26

Column: mmc1.docx-0-Gene_name
Caption: Table S1
Genes (1027): AARS1, ABCA5, ABCF1, ABHD16A, ABL1, ABLIM1, ABLIM3, ACAT2, ACBD5, ACO1, ACSL3, ACSL4, ACYP1, ADAM12, ADAR, ADCY7, ADH1B, ADH5, ADI1, ADIRF, ADPRS, AFDN, AGPAT4, AGTRAP, AHNAK, AHNAK2, AK1, AK4, AK5, AKAP12, AKAP13, AKR1B1, ALDH1A1, ALDH1A3, ALDH1L1, ALDH1L2, ALDH2, ALDH3A1, ALDH3A2, ALDH3B1, ANAPC10, ANK1, ANKH, ANLN, ANP32E, ANTXR1, ANTXR2, ANXA11, ANXA5, AOX1, APAF1, APBB1IP, APLF, APOB, APOC3, APOL2, APOL3, AQP1, ARB2A, ARHGAP10, ARHGAP12, ARHGEF18, ARHGEF2, ARHGEF40, ARID5B, ARL1, ARLN, ARV1, ASAP3, ASF1A, ASNS, ASS1, ATF7, ATP13A3, ATP1B3, ATP2B1, ATP2B3, ATP2B4, ATP2C1, ATP8B1, ATP8B2, ATP9A, ATXN10, B2M, B4GALT1, B4GALT4, B4GAT1, BAD, BAG2, BAG3, BCAM, BCKDK, BCL9L, BCR, BDKRB2, BDP1, BICC1, BID, BIN1, BLZF1, BMP2K, BMPER, BNIP3, BPNT2, BRD2, BSDC1, BTN2A1, C1GALT1C1, C1QTNF1, C1R, C1S, C2CD2L, C5orf15, C9orf78, CACHD1, CALCOCO1, CALD1, CALHM2, CAMK2D, CANT1, CAPG, CAPN2, CAPNS1, CARD10, CARS1, CASTOR2, CBX3, CCDC117, CCDC124, CCDC146, CCDC18, CCDC186, CCDC59, CCDC6, CCKAR, CCL2, CCN2, CCND1, CCPG1, CCS, CD151, CD248, CD2AP, CD44, CD47, CD55, CD58, CD81, CD82, CD9, CDC42EP1, CDC42EP2, CDK1, CDK2, CDK6, CDR2, CEBPB, CEBPD, CEMIP2, CEP97, CFB, CFL2, CHD3, CHI3L1, CHMP2A, CHMP2B, CIBAR1, CISD1, CISD2, CKAP4, CKB, CKS1B, CLEC3B, CLGN, CLIC3, CLIC4, CLIP2, CLN5, CLPTM1, CLU, CMPK2, CMTR1, CNDP2, CNN2, CNNM3, CNP, CNPY2, CNTNAP1, CNTNAP2, COA4, COG1, COL11A1, COL12A1, COL1A1, COL3A1, COLEC12, COMP, COPZ2, COQ9, CORO2B, COX17, COX7A1, CPM, CRELD1, CRIM1, CRIP1, CRIP2, CRIPT, CRLF1, CRTAP, CRTC3, CRYAB, CRYBG1, CSF1, CSPG4, CSRP2, CSTF2, CTDSPL, CTHRC1, CTIF, CTSC, CTSK, CTSS, CUEDC1, CUL4B, CWC22, CYBA, CYBRD1, CYCS, CYGB, CYP27A1, CYP2U1, CYP7B1, DAB2, DAPK3, DBN1, DCBLD1, DCBLD2, DCP1A, DCPH1, DDX21, DDX24, DDX3Y, DDX60, DDX60L, DHRSX, DHX58, DHX8, DIAPH3, DLGAP4, DLGAP5, DNAJA1, DNAJC1, DNAJC10, DNAJC16, DNAJC3, DNM1, DNTTIP2, DOCK10, DOCK7, DPF2, DPY19L1, DSE, DSP, DSTN, DTX3L, DYRK1A, ECPAS, EDEM3, EEF2K, EFEMP1, EFEMP2, EFL1, EGFR, EGLN1, EHBP1, EHD2, EIF2AK2, EIF2B5, EIF4EBP2, ELAPOR2, ELOA, ELOVL5, ELP3, EMC7, EML1, ENAH, ENO2, ENPP1, EOGT, EPB41L3, EPHA5, EPHX1, EPPK1, EPS8, EPSTI1, ERAP1, ERAP2, ERLEC1, ERO1A, FABP3, FAM107B, FAM111A, FAM177A1, FAM3C, FAP, FARP2, FAS, FAT1, FAT4, FBLN1, FBXL20, FBXO6, FGF2, FGL2, FHL1, FHL2, FHL3, FILIP1L, FKBP14, FKBP2, FLNC, FLOT1, FLRT2, FMNL2, FMNL3, FMR1, FNBP1, FNDC3B, FOSL2, FRMD6, FRYL, FSCN1, FTL, FXR2, FZD1, GABARAPL2, GALNT4, GALNT5, GALNT7, GAP43, GARS1, GBP1, GBP2, GFPT1, GFPT2, GGCX, GGT5, GK, GLA, GLI3, GLIPR1, GLS, GLUL, GMDS, GMPPA, GNB4, GNPDA2, GOLGA4, GOPC, GORAB, GOSR1, GPD2, GPR107, GPR108, GPR180, GPX7, GRAMD1A, GRAMD2B, GREM2, GRIPAP1, GSDMD, GSDME, GSTM2, GSTZ1, GTPBP1, GXYLT1, H1-2, H1-3, H1-4, H1-5, HABP4, HAT1, HAUS6, HAUS8, HCCS, HEBP1, HEBP2, HERC6, HEXIM1, HFE, HINT3, HLA-A, HLA-B, HLA-C, HLA-E, HLA-F, HLA-G, HMGA1, HMGCS1, HMGN4, HOOK2, HSPA13, HSPB1, HSPB6, HSPB7, HYOU1, IBA57, ICAM1, ID1, IDH1, IDO1, IFI35, IFI44, IFIH1, IFIT1, IFIT2, IFIT3, IFIT5, IFITM3, IGF2BP2, IGF2R, IGSF8, IL32, IL4I1, IMPA1, IMPDH1, IQSEC2, IRF2BP2, IRF9, IRGQ, ISG15, ISLR, IST1, ITGA1, ITGA11, ITGA2, ITGB3, ITGB5, ITGB6, ITGBL1, ITIH4, ITM2B, ITPR2, ITSN2, JAG1, JAM3, JPT2, JTB, JUNB, KANK2, KATNA1, KCNA4, KCNK2, KCTD12, KCTD5, KDELR2, KDM3A, KDM3B, KDM5A, KIAA0930, KIAA1217, KIF14, KIF23, KIF7, KLC2, KLHL42, KPNA2, LAMB1, LAP3, LASP1, LENG8, LEO1, LGALS3BP, LIG1, LIMD2, LIMK1, LIMS2, LIMS4, LMNA, LMO7, LMOD1, LNPEP, LOXL2, LOXL3, LPCAT1, LPCAT2, LPCAT4, LRIG1, LRP10, LRRC15, LTBP1, LTBP2, LUM, LZTR1, MAB21L1, MAD2L1, MAN2B1, MAP1A, MAP1LC3B, MAP2K1, MAPK15, MAPK8, MARK2, MAST4, MBNL1, MBOAT2, MCFD2, MFGE8, MGARP, MGAT1, MGAT2, MGST1, MIA3, MICAL3, MICALL2, MID1, MIMS2, MINK1, MINPP1, MKI67, MMP2, MORC3, MORF4L2, MOV10, MOXD1, MPDU1, MPZL1, MRGPRF, MRPL38, MSH3, MSRB3, MT-ATP6, MT2A, MTCL1, MTO1, MTSS2, MX1, MX2, MXRA5, MXRA8, MYCBP2, MYD88, MYEF2, MYL9, MYLK, MYO10, MYO1E, MYOF, NAB2, NAMPT, NASP, NBN, NCEH1, NCOA4, NCOA7, NDC80, NDRG1, NDUFAF8, NECTIN2, NEDD4, NEDD4L, NEGR1, NEO1, NEXN, NFASC, NFIX, NFKB1, NFKB2, NFX1, NGEF, NHSL2, NLRC4, NLRP10, NME3, NMI, NOL3, NOTCH2, NOTCH3, NPR3, NR2C2AP, NRP2, NT5C3A, NUB1, NUCB2, NUDT11, NUDT4, NUFIP2, NUMA1, NUPR1, OAS1, OAS2, OAS3, OLFML3, OPTN, ORC4, OSBPL10, OSBPL1A, OSTM1, OTUD4, P2RX4, P3H2, P3H4, P4HA1, P4HA2, PALM, PALM2AKAP2, PAMR1, PAPSS2, PARP10, PARP12, PARP14, PARP9, PATL1, PAWR, PBK, PBRM1, PCDH18, PCDHGC3, PCGF5, PCOLCE2, PCYT2, PDCD4, PDCD5, PDCD6IP, PDE4DIP, PDE5A, PDGFRA, PDGFRB, PDLIM2, PDLIM4, PDLIM5, PDPN, PDZRN3, PEAR1, PHF11, PHF23, PHF3, PHGDH, PHLDA1, PHLDA3, PHLDB1, PIEZO1, PIP5K1C, PITPNC1, PITPNM1, PKD2, PKN1, PLA2G4A, PLAUR, PLCD1, PLCD3, PLEC, PLEKHA3, PLEKHF1, PLIN2, PLIN3, PLOD1, PLOD2, PLOD3, PLPP3, PLS3, PLSCR1, PML, PNPLA8, PNPT1, POGLUT1, POMP, PON2, PPAN, PPIF, PPL, PPP2R1B, PPP3CC, PPP4R2, PRG4, PRKACB, PRKCD, PRMT1, PRNP, PROSER2, PRPF38A, PRPS1, PRRC1, PSAT1, PSMB10, PSMB8, PSMB9, PSME1, PSME2, PTAR1, PTGER2, PTGES, PTGFRN, PTMA, PTMS, PTPN1, PTPN12, PTPN13, PTPRF, PTPRM, PTPRS, PTRH1, PTX3, PXN, PYGB, PYGL, QSOX2, RAB13, RAB24, RAB27A, RAB30, RAB32, RAB38, RAB3B, RABGGTA, RAD23B, RAI14, RALGAPB, RANGAP1, RAP2B, RAPH1, RARA, RASA2, RASA4, RASSF1, RASSF2, RB1, RBBP4, RBBP6, RBBP9, RBMXL1, RCN3, RCOR1, RDH10, RECK, RELB, RHOBTB2, RHPN2, RIF1, RIGI, RIPK1, RIPK2, RIPOR1, RMND1, RNASEL, RND3, RNF114, RNF14, RNF149, RNF213, RNF41, RNH1, ROCK2, ROR1, RPA2, RPA3, RPIA, RPL14, RPL24, RPL28, RPL34, RPL36A, RPL7A, RPS6KA4, RRAD, RRM2, RRM2B, S100A10, S100A13, S100A2, S100A4, SAFB2, SAMD4A, SAMD9, SAMD9L, SAMHD1, SAP30BP, SARS1, SBDS, SCAMP3, SCARA3, SCML2, SDAD1, SDC1, SDC2, SDC4, SEC22B, SEC23B, SEC24A, SECISBP2L, SEL1L, SELENOI, SELENOK, SELENOM, SEMA7A, SEPTIN11, SERF2, SERPINB2, SERPINE2, SERPINI1, SETD7, SETX, SGPL1, SH3BGRL3, SH3D19, SH3PXD2B, SHFL, SIAH1, SIK3, SIL1, SIRPA, SIRT1, SLC12A7, SLC14A1, SLC16A3, SLC1A4, SLC1A5, SLC25A13, SLC25A22, SLC25A28, SLC25A32, SLC27A3, SLC2A1, SLC30A1, SLC35A2, SLC35B2, SLC35E1, SLC39A10, SLC39A14, SLC39A7, SLC39A8, SLC44A2, SLC4A1AP, SLC4A2, SLCO2A1, SLFN5, SLIT2, SLIT3, SMARCA4, SMARCA5, SMARCC1, SMARCE1, SMC5, SMCHD1, SMS, SMTN, SNIP1, SNX18, SNX21, SNX29, SNX3, SNX9, SOD2, SP100, SPEN, SQLE, SQOR, SQSTM1, SRC, SRPK1, SSBP2, STARD13, STAT1, STAT2, STAT3, STAT4, STEAP1, STEAP2, STEAP3, STEAP4, STING1, STK26, STK3, STUB1, STXBP5, SUB1, SUMO4, SUN1, SUN2, SVEP1, SVIL, SWAP70, SYNE3, SYNJ2, SYNM, SYNPO, TAB2, TAGLN, TAGLN2, TAGLN3, TAP1, TAP2, TAPBP, TBC1D2, TCEAL4, TDRD7, TES, TFPI2, TFRC, TGFB1I1, TGFBR3, TGOLN2, THBS1, THBS4, TIMP1, TIMP3, TK1, TLE3, TLK1, TLR3, TM4SF1, TM9SF1, TM9SF2, TMBIM1, TMBIM6, TMED1, TMED4, TMEM106A, TMEM119, TMEM160, TMEM164, TMEM165, TMEM179B, TMEM184B, TMEM192, TMEM205, TMEM230, TMEM63B, TMEM87B, TMF1, TMUB1, TNFAIP2, TNFAIP3, TNFAIP6, TNFAIP8, TNFRSF1A, TNS2, TNXB, TOLLIP, TOP2A, TOR1A, TP53BP2, TP53I11, TPMT, TPPP3, TPST1, TRAFD1, TRAM1, TRAM2, TREX1, TRIM16, TRIM21, TRIM22, TRIM25, TRIM5, TRIP11, TRPS1, TRRAP, TSC22D2, TSPAN11, TSPAN9, TTC13, TTC39B, TTI1, TUB, TUBB3, TVP23B, TWSG1, TXNRD1, TXNRD3, TYMP, UBA7, UBE2E1, UBE2L6, UBQLN2, UCK2, UGDH, UGP2, UNC93B1, UPF3A, UPP1, URGCP, USP10, USP11, USP13, USP16, USP28, VASN, VASP, VAT1, VCAM1, VCL, VIRMA, VPS13D, VPS26B, VPS4A, VRK2, VSIR, WAC, WARS1, WBP2, WBP4, WDR19, WDR45B, WDR76, WTAP, XPOT, XRCC1, XXYLT1, YARS1, YES1, YIPF3, YWHAH, ZC2HC1A, ZC3H7B, ZCRB1, ZDHHC17, ZFP36L1, ZFYVE21, ZFYVE26, ZMYND8, ZNF326, ZNF521, ZNF638, ZNFX1, ZYX
